Paper: PMC12357944
Source: Rummagene, which extracts columns of genes from supplementary tables. Genes are given as human symbols even where the study used another organism, and not in the table's order.

Column: 41541_2025_Article_1234.nxml-Table_1-hgnc_symbol; 41541_2025_1234_MOESM2_ESM.xlsx-peptide_vs_donor-Source
Genes (11): KIF26B, NF1, SCRIB, MECOM, DDX42, ITGB2, TRMT10B, CCR5, MUC16, BAIAP2L1, AKAP12
